Paper: PMC6369487
Gene lists read by software from the paper's tables and supplementary files (Rummagene). Names were converted to human gene symbols, whatever the organism studied; row order is not kept.

Column: CRIPA2019-2301640.nxml--ABL1
Caption: we have previously described [14, 15], with a panel of 50 genes described in **Table 1**  Cancer panel used by NGSRB1RETSMAD4SMARCB1SMOSRCSTK11TP53VHL
Genes (9): CTNNB1, CDKN2A, CDH1, ALK, CSF1R, ATM, AKT1, APC, BRAF

Column: CRIPA2019-2301640.nxml--EGFR
Caption: we have previously described [14, 15], with a panel of 50 genes described in **Table 1**  Cancer panel used by NGSRB1RETSMAD4SMARCB1SMOSRCSTK11TP53VHL
Genes (9): ERBB4, GNA11, FGFR3, FBXW7, EZH2, FLT3, ERBB2, FGFR2, FGFR1

Column: CRIPA2019-2301640.nxml--GNAQ
Caption: we have previously described [14, 15], with a panel of 50 genes described in **Table 1**  Cancer panel used by NGSRB1RETSMAD4SMARCB1SMOSRCSTK11TP53VHL
Genes (9): IDH2, HNF1A, KDR, IDH1, JAK2, GNAS, KIT, HRAS, JAK3

Column: CRIPA2019-2301640.nxml--KRAS
Caption: we have previously described [14, 15], with a panel of 50 genes described in **Table 1**  Cancer panel used by NGSRB1RETSMAD4SMARCB1SMOSRCSTK11TP53VHL
Genes (8): PIK3CA, MET, MLH1, PDGFRA, NOTCH1, PTEN, MPL, NRAS

Column: CRIPA2019-2301640.nxml--PTPN11
Caption: we have previously described [14, 15], with a panel of 50 genes described in **Table 1**  Cancer panel used by NGSRB1RETSMAD4SMARCB1SMOSRCSTK11TP53VHL
Genes (9): SMO, SMAD4, STK11, VHL, SRC, SMARCB1, RB1, RET, TP53
